Paper: PMC10571288
Source: Rummagene, which extracts columns of genes from supplementary tables. Genes are given as human symbols even where the study used another organism, and not in the table's order.

Column: 12894_2023_1332_MOESM1_ESM.xlsx-Supp_Table_2-Gene
Caption: SNPs for IBD, CD, UC and KSD was presented in Additional File 1 Tables **S2**  Additional file 1. Specific characteristics of SNPs screened out for exposure (IBD, CD and UC; IBD (val), CD (val) and UC (val); KSD)
Genes (62): BACH2, BRD7, CAMK2A, CARD9, CCL11, CDC37, CEP43, CLN3, CREM, CUL1, DNAJC27, ERAP2, ETS1, FCGR2A, FERMT1, FOSL2, FOXP1, GALC, GPR35, GRID2IP, HECTD4, HNF4A, HORMAD1, HORMAD2, HR, IL10, IL23R, IL33R, IMPG2, ITGA4, ITGAV, ITLN1, KRTCAP2, LPP, MACF1, MCCD1, MUC19, NDFIP1, NELFE, NOD2, PCP4, PLCG2, PRKCB, PRM3, PTPN2, PUS10, RNF145, RNF186, S1PR5, SBNO2, SCNN1D, SMAD3, ST20-MTHFS, STAT3, TNFRSF6B, TNFSF15, UBE2L3, ZFP36L1, ZMIZ1, ZNF300, ZNF365, ZPBP2

Column: 12894_2023_1332_MOESM1_ESM.xlsx-Supp_Table_3-Gene
Genes (52): ASH1L, CARD9, CCL11, CD244, CDKAL1, CEP43, CLN3, DENND1B, DNAJC27, ERAP2, FOSL2, FUT2, GALC, IFNGR2, IL10, IL23R, IL2RA, ITGA4, KSR1, LPP, LTBR, MICA, MMP9, MUC19, NDFIP1, NOD2, PHTF1, PLCL1, PTPN2, PUS10, RMI2, RPH3A, RSPO3, SBNO2, SLC39A8, SMAD3, SP140, SPATC1, STAT3, TAGAP, TBC1D22B, TNFRSF6B, TNFSF15, TTC33, TYK2, UBE2L3, ZBTB38, ZFP36L1, ZMIZ1, ZNF300, ZNF365, ZPBP2

Column: 12894_2023_1332_MOESM1_ESM.xlsx-Supp_Table_4-Gene
Genes (28): CAMK2A, EMSY, GNA12, GPR35, HNF4A, IL10, IL17REL, IL23R, INAVA, IRF5, ISX, NKX2-3, NXPE1, PCP4, PDE4A, PUS10, RETREG3, RNF186, SCUBE1, SLC26A3, SMAD3, SNAPC4, TBC1D22B, TDRKH, TNFRSF6B, TNFSF15, ZNF365, ZPBP2

Column: 12894_2023_1332_MOESM1_ESM.xlsx-Supp_Table_5-Gene
Genes (78): ADCY3, BACH2, BANK1, BLTP1, BTBD8, CARS1, CD226, CD6, CDC37, CDKAL1, CREM, CTIF, DAP, DENND1B, DNMT3B, ERAP2, FCGR2A, FOS, FUT2, GALC, GCKR, GNA12, GPBAR1, HLA-B, HLA-DQB1, IFIH1, IKZF3, IL10, IL18R1, IL23R, IL2RA, INAVA, INTS11, IPMK, ITLN1, JAK2, JMY, LAMB1, LRRK2, LTB, MTX1, NDFIP1, NOD2, NXPE1, PCP4, PLAU, PUS10, RASGRP1, RMI2, RNF145, RPS6KA4, SBNO2, SH2B1, SH2B3, SKAP2, SLC22A4, SLC39A11, SLC44A2, SLC7A10, SMAD3, SNAPC4, SP140, SPMIP7, STAT3, STAT4, STK25, SUFU, TET2, THADA, TNFRSF6B, TNFSF15, TUBD1, UBAC2, ZFP36L1, ZFP57, ZMIZ1, ZNF365, ZNF831

Column: 12894_2023_1332_MOESM1_ESM.xlsx-Supp_Table_6-Gene
Genes (74): ACO2, ADAM30, ADCY3, ANKRD55, ARPC2, BACH2, BLTP1, CARS1, CD6, CDC37, CDKAL1, CPEB4, DAP, DENND1B, ERAP2, FCGR2A, FOS, FUT2, GAL3ST2, GCKR, GPR65, HLA-B, HLA-DRA, IFNGR2, IKZF3, IL10, IL12RB2, IL23R, IL27, IL2RA, IL33R, INAVA, IPMK, JAK2, JAZF1, JMY, LRRK2, LSM14A, LTBR, MAP3K8, MTX1, NDFIP1, NFATC1, NKX2-3, NOD2, NOTCH4, PARK7, PHTF1, PLA2G4A, PLAU, PUS10, RASGRP1, RMI2, RPS6KA4, SBNO2, SH2B3, SKAP2, SLAIN2, SLC7A10, SMAD3, SMURF1, SNAPC4, SP140, STAT3, STAT4, THADA, TNFRSF6B, TNFSF15, TUBD1, UBAC2, ZFP57, ZMIZ1, ZNF365, ZNF831

Column: 12894_2023_1332_MOESM1_ESM.xlsx-Supp_Table_7-Gene
Genes (56): BLTP1, CARS1, CD6, CDKAL1, CTIF, CUL2, DAP, DDX39B, DENND1B, DNMT3A, FCGR2A, GALC, GLYAT, GNA12, GPR35, IFIH1, IKZF3, IL10, IL1R2, INAVA, INTS11, IRF5, ITGAL, ITLN1, JAK2, LITAF, LRRK2, MAML2, NCR3, NEU2, NFKB1, NXPE1, PCP4, PFKFB3, PRKCB, PTGIR, PTPN2, PUS10, RNF145, SCUBE1, SERPINE2, SLC22A4, SLC39A11, SLC7A10, SNAPC4, SPMIP7, STAT3, SUFU, TBC1D22B, THADA, TNFRSF14, TNFRSF6B, TNFSF15, TRAF3IP2, TYK2, ZNF365
